Paper: PMC3348545 (part 3 of 8)
Source: Rummagene, which extracts columns of genes from supplementary tables. Genes are given as human symbols even where the study used another organism, and not in the table's order.

Column: NIHMS263168-supplement-3.pdf-114-KIAA1486
Caption: genes in WM262 cells, whereas there is minimal binding in WM451Lu cells (Fig. 3c, **Supplementary Tables 1**)
Genes (47): AGFG1, ALPG, ALPI, ALPP, ARMC9, B3GNT7, CAB39, CCL20, CHRND, CHRNG, COL4A3, COL4A4, COPS7B, DAW1, DIS3L2, DNER, ECEL1, EFHD1, EIF4E2, FBXO36, GIGYF2, GPR55, HTR2B, IRS1, ITM2C, KCNJ13, MFF, NGEF, NMUR1, NPPC, NUCLEOLIN, PDE6D, PID1, PSMD1, PTMA, RHBDD1, SLC16A14, SLC19A3, SNORC, SP100, SP110, SP140, SPHKAP, TEX44, TIGD1, TM4SF20, TRIP12

Column: NIHMS263168-supplement-3.pdf-115-NGEF
Caption: genes in WM262 cells, whereas there is minimal binding in WM451Lu cells (Fig. 3c, **Supplementary Tables 1**)
Genes (50): ACKR3, AGAP1, ANKMY1, ARL4C, ASB1, ASB18, ATG16L1, COL6A3, COPS8, COPS9, DGKD, DRC11, ESPNL, GBX2, GPC1, HDAC4, HES6, HJURP, IFT54, ILKAP, INPP5D, KLHL30, LRRFIP1, MLPH, NDUFA10, NEU2, OR6B2, OR6B3, OTOS, PER2, PRLH, RAB17, RAMP1, RBM44, SAG, SCLY, SH3BP4, SPP2, TRPM8, UBE2F, UGT1A1, UGT1A10, UGT1A3, UGT1A4, UGT1A5, UGT1A6, UGT1A7, UGT1A8, UGT1A9, USP40

Column: NIHMS263168-supplement-3.pdf-116-DUSP28
Caption: genes in WM262 cells, whereas there is minimal binding in WM451Lu cells (Fig. 3c, **Supplementary Tables 1**)
Genes (48): AGXT, AHRR, ANO7, AQP12A, AQP12B, ATG4B, BOK, BRD9, CAPN10, CCDC127, CEP72, CLPTM1L, D2HGDH, DTYMK, EXOC3, FARP2, GAL3ST2, GPR35, HDLBP, ING5, IRX4, KIF1A, LPCAT1, MAB21L4, MRPL36, MTERF4, NDUFS6, NEU4, NKD2, PASK, PDCD1, PDCD6, PLEKHG4B, PPP1R7, RNPEPL1, SDHA, SLC12A7, SLC6A18, SLC6A19, SLC6A3, SLC9A3, SNED1, STK25, TERT, THAP4, TPPP, TRIP13, ZDHHC11

Column: NIHMS263168-supplement-3.pdf-117-IRX2
Caption: genes in WM262 cells, whereas there is minimal binding in WM451Lu cells (Fig. 3c, **Supplementary Tables 1**)
Genes (52): ADAMTS12, ADAMTS16, ADCY2, AMACR, ANKH, BASP1, BRIX1, C1QTNF3, C5orf22, CCT5, CDH10, CDH12, CDH18, CDH6, CDH9, CMBL, CTNND2, DAP, DNAH5, DROSHA, FASTKD3, FBXL7, GOLPH3, ICE1, IRX1, MARCHF11, MARCHF6, MED10, MTMR12, MTRR, MYO10, NPR3, NSUN2, OTULIN, OTULINL, PDZD2, PRDM9, RAD1, RAI14, RETREG1, ROPN1L, RXFP3, SEMA5A, SLC45A2, SRD5A1, SUB1, TARS1, TAS2R1, TENT4A, TRIO, ZFR, ZNF622

Column: NIHMS263168-supplement-3.pdf-118-RAD1
Caption: genes in WM262 cells, whereas there is minimal binding in WM451Lu cells (Fig. 3c, **Supplementary Tables 1**)
Genes (42): AGXT2, ANXA2R, C6, C7, C9, CAPSL, CARD6, CCL28, CPLANE1, DAB2, DNAJC21, EGFLAM, FBXO4, FYB1, GDNF, GHR, HMGCS1, IL7R, LIFR, LMBRD2, NADK2, NIPBL, NUP155, OSMR, OXCT1, PLCXD3, PRKAA1, PRLR, PTGER4, RANBP3L, RICTOR, RPL37, SELENOP, SKP2, SLC1A3, SPEF2, TMEM267, TTC33, UGT3A1, UGT3A2, WDR70, ZBTB35

Column: NIHMS263168-supplement-3.pdf-119-C5orf34
Caption: genes in WM262 cells, whereas there is minimal binding in WM451Lu cells (Fig. 3c, **Supplementary Tables 1**)
Genes (45): ACTBL2, ANKRD55, ARL15, CCNO, CDC20B, DDX4, DEPDC1B, DHX29, DIMT1, ELOVL7, EMB, ERCC8, ESM1, FGF10, FST, GAPT, GPBP1, GZMA, GZMK, HCN1, HSPB3, IL31RA, IL6ST, ISL1, ITGA1, ITGA2, KIF2A, MAP3K1, MIER3, MOCS2, MRPS30, MTREX, NDUFAF2, NDUFS4, NNT, PAIP1, PARP8, PDE4D, PELO, PLK2, PLPP1, RAB3C, SETD9, SLC38A9, SNX18

Column: NIHMS263168-supplement-3.pdf-120-IPO11
Caption: genes in WM262 cells, whereas there is minimal binding in WM451Lu cells (Fig. 3c, **Supplementary Tables 1**)
Genes (30): ADAMTS6, CCDC125, CCNB1, CD180, CDK7, CENPH, CENPK, CWC27, ERBIN, GTF2H2, HTR1A, KGD4, MARVELD2, MAST4, NLN, OCLN, PIK3R1, PPWD1, RAD17, RGS7BP, RNF180, SERF1A, SERF1B, SGTB, SLC30A5, SMN2, SREK1, SREK1IP1, TAF9, TRIM23

Column: NIHMS263168-supplement-3.pdf-121-SERF1B
Caption: genes in WM262 cells, whereas there is minimal binding in WM451Lu cells (Fig. 3c, **Supplementary Tables 1**)
Genes (43): AGGF1, ANKRA2, ARHGEF28, BDP1, BTF3, CARTPT, CERT1, CRHBP, ENC1, F2R, F2RL1, F2RL2, FCHO2, FOXD1, GCNT4, GFM2, GTF2H2, HEXB, HMGCR, IQGAP2, MAP1B, MCCC2, MRPS27, NAIP, NSA2, OCLN, OTP, PDE8B, POC5, POLK, PTCD2, S100Z, SMN1, SMN2, SV2C, TBCA, TMEM171, TMEM174, TNPO1, UTP15, WDR41, ZBED3, ZNF366

Column: NIHMS263168-supplement-3.pdf-122-AP3B1
Caption: genes in WM262 cells, whereas there is minimal binding in WM451Lu cells (Fig. 3c, **Supplementary Tables 1**)
Genes (51): ACOT12, ADGRV1, ANKRD34B, ARB2A, ARRDC3, ARSB, ARSK, ATG10, BHMT, BHMT2, CCNH, CETN3, CKMT2, CMYA5, COX7C, DHFR, DMGDH, EDIL3, FAM151B, FAM81B, GPR150, HAPLN1, HOMER1, JMY, KIAA0825, LHFPL2, LYSMD3, MCTP1, MEF2C, MSH3, MTX3, NR2F1, POLR3G, POU5F2, RASA1, RASGRF2, RPS23, SCAMP1, SERINC5, SKIC3, SLF1, SPZ1, SSBP2, TENT2, THBS4, TMEM161B, TMEM167A, VCAN, XRCC4, ZCCHC9, ZFYVE16

Column: NIHMS263168-supplement-3.pdf-123-RFESD
Caption: genes in WM262 cells, whereas there is minimal binding in WM451Lu cells (Fig. 3c, **Supplementary Tables 1**)
Genes (43): APC, CAMK4, CAST, CHD1, DCP2, EFNA5, ELL2, EPB41L4A, ERAP1, ERAP2, FAM174A, FBXL17, FER, GIN1, GLRX, KCNN2, LIX1, LNPEP, MACIR, MAN2A1, MCC, NREP, NUDT12, PAM, PCSK1, PJA2, PPIP5K2, REEP5, RGMB, RHOBTB3, RIOK2, SLC25A46, SLCO4C1, SLCO6A1, SPATA9, SRP19, ST8SIA4, STARD4, TRIM36, TSLP, TSSK1B, WDR36, YTHDC2

Column: NIHMS263168-supplement-3.pdf-124-TRIM36
Caption: genes in WM262 cells, whereas there is minimal binding in WM451Lu cells (Fig. 3c, **Supplementary Tables 1**)
Genes (50): ACSL6, ADAMTS19, ALDH7A1, AP3S1, ATG12, CCDC112, CDC42SE2, CDO1, CEP120, CHSY3, COMMD10, CSF2, CSNK1G3, CTXN3, DMXL1, DTWD2, FBN2, FEM1C, FNIP1, FTMT, GRAMD2B, HINT1, HSD17B4, IL3, ISOC1, LMNB1, LOX, LYRM7, MARCHF3, MEGF10, P4HA2, PGGT1B, PHAX, PPIC, PRR16, PRRC1, RAPGEF6, SEMA6A, SLC12A2, SLC27A6, SNCAIP, SNX2, SNX24, SRFBP1, TICAM2, TMED7, TNFAIP8, TRIM36, ZNF474, ZNF608

Column: NIHMS263168-supplement-3.pdf-125-PDLIM4
Caption: genes in WM262 cells, whereas there is minimal binding in WM451Lu cells (Fig. 3c, **Supplementary Tables 1**)
Genes (46): AFF4, C5orf15, C5orf24, CAMLG, CATSPER3, CCNI2, CDKL3, CXCL14, DCANP1, DDX46, FSTL4, GDF9, HSPA4, IL13, IL4, IL5, IL9, IRF1, JADE2, KIF3A, LEAP2, LECT2, MACROH2A1, NEUROG1, PCBD2, PITX1, PPP2CA, RAD50, SAR1B, SEC24A, SEPTIN8, SHROOM1, SKP1, SLC22A4, SLC22A5, SMAD5, SOWAHA, TCF7, TGFBI, TIFAB, TXNDC15, UBE2B, UQCRQ, VDAC1, XTBD1, ZCCHC10

Column: NIHMS263168-supplement-3.pdf-126-SMAD5
Caption: genes in WM262 cells, whereas there is minimal binding in WM451Lu cells (Fig. 3c, **Supplementary Tables 1**)
Genes (44): ANKHD1, ANKHD1-EIF4EBP3, APBB3, BRD8, CDC23, CDC25C, CTNNA1, CXXC5, CYSTM1, DNAJC18, ECSCR, EGR1, EIF4EBP3, ETF1, FAM13B, FAM53C, GFRA3, HBEGF, HNRNPA0, HSPA9, KDM3B, KIF20A, KLHL3, LRRTM2, MATR3, MYOT, NME5, NRG2, PAIP2, PFDN1, PKD2L2, PSD2, PURA, REEP2, SIL1, SLC23A1, SLC4A9, SMAD5, SPOCK1, SRA1, STING1, TRPC7, UBE2D2, WNT8A

Column: NIHMS263168-supplement-3.pdf-127-SLC35A4
Caption: genes in WM262 cells, whereas there is minimal binding in WM451Lu cells (Fig. 3c, **Supplementary Tables 1**)
Genes (44): CD14, DND1, HARS1, HARS2, IK, NDUFA2, PCDHA1, PCDHA10, PCDHA11, PCDHA12, PCDHA13, PCDHA2, PCDHA3, PCDHA4, PCDHA5, PCDHA6, PCDHA7, PCDHA8, PCDHA9, PCDHAC1, PCDHAC2, PCDHB1, PCDHB10, PCDHB11, PCDHB12, PCDHB13, PCDHB14, PCDHB15, PCDHB16, PCDHB2, PCDHB3, PCDHB4, PCDHB5, PCDHB6, PCDHB7, PCDHB8, PCDHB9, PCDHGA1, PCDHGA2, SLC25A2, TAF7, TMCO6, WDR55, ZMAT2

Column: NIHMS263168-supplement-3.pdf-128-PCDHGA2
Caption: genes in WM262 cells, whereas there is minimal binding in WM451Lu cells (Fig. 3c, **Supplementary Tables 1**)
Genes (34): ARAP3, ARHGAP26, DELE1, DIAPH1, FCHSD1, FGF1, GNPDA1, HDAC3, NDFIP1, PCDH1, PCDH12, PCDHGA10, PCDHGA11, PCDHGA12, PCDHGA3, PCDHGA4, PCDHGA5, PCDHGA6, PCDHGA7, PCDHGA8, PCDHGA9, PCDHGB1, PCDHGB2, PCDHGB3, PCDHGB4, PCDHGB5, PCDHGB6, PCDHGB7, PCDHGC3, PCDHGC4, PCDHGC5, RELL2, RNF14, SPRY4

Column: NIHMS263168-supplement-3.pdf-129-NR3C1
Caption: genes in WM262 cells, whereas there is minimal binding in WM451Lu cells (Fig. 3c, **Supplementary Tables 1**)
Genes (38): ABLIM3, ADRB2, AFAP1L1, CSNK1A1, DPYSL3, FBXO38, GPR151, GRPEL2, HMHB1, HTR4, IL17B, JAKMIP2, KCTD16, LARS1, NR3C1, PCYOX1L, PDE6A, PLAC8L1, POU4F3, PPARGC1B, PPP2R2B, PRELID2, RBM27, SCGB3A2, SH3RF2, SH3TC2, SLC26A2, SPINK1, SPINK13, SPINK14, SPINK5, SPINK6, SPINK7, SPINK9, STK32A, TCERG1, TIGD6, YIPF5

Column: NIHMS263168-supplement-3.pdf-130-CSF1R
Caption: genes in WM262 cells, whereas there is minimal binding in WM451Lu cells (Fig. 3c, **Supplementary Tables 1**)
Genes (46): ANXA6, ARSI, ATOX1, CAMK2A, CCDC69, CD74, CDX1, CNOT8, DCTN4, FAM114A2, FAT2, FAXDC2, G3BP1, GALNT10, GEMIN5, GLRA1, GM2A, GPX3, GRIA1, HAND1, HAVCR1, HAVCR2, KIF4B, LARP1, MED7, MFAP3, MRPL22, MYOZ3, NDST1, NMUR2, PDGFRB, RBM22, RPS14, SAP30L, SGCD, SLC36A1, SLC36A2, SLC36A3, SLC6A7, SMIM3, SPARC, SYNPO, TCOF1, TIMD4, TNIP1, ZNF300

Column: NIHMS263168-supplement-3.pdf-131-MED7
Caption: genes in WM262 cells, whereas there is minimal binding in WM451Lu cells (Fig. 3c, **Supplementary Tables 1**)
Genes (46): ADAM19, ADRA1B, ATP10B, C1QTNF2, CCNG1, CCNJL, CLINT1, CYFIP2, DOCK2, EBF1, FABP6, FNDC9, FOXI1, GABRA1, GABRA6, GABRB2, GABRG2, GABRP, GARIN3, HMMR, IL12B, ITK, KCNIP1, KCNMB1, LCP2, LSM11, MAT2B, NIPAL4, NPM1, NUDCD2, PANK3, PTTG1, PWWP2A, RANBP17, RARS1, RNF145, SLIT3, SLU7, SOX30, SPDL1, TENM2, THG1L, TLX3, TTC1, UBLCP1, WWC1

Column: NIHMS263168-supplement-3.pdf-132-NPM1
Caption: genes in WM262 cells, whereas there is minimal binding in WM451Lu cells (Fig. 3c, **Supplementary Tables 1**)
Genes (46): ARL10, ATP6V0E1, BNIP1, BOD1, CDHR2, CLTB, CPEB4, CPLX2, CREBRF, DRD1, DUSP1, EIF4E1B, ERGIC1, FAF2, FBXW11, FGF18, FGFR4, GPRIN1, HIGD2A, HK3, HRH2, KIAA1191, LMAN2, MSX2, MXD3, NKX2-5, NOP16, NSD1, NSG2, PRELID1, RAB24, RGS14, RNF44, RPL26L1, SFXN1, SH3PXD2B, SIMC1, SNCB, STC2, STK10, THOC3, TSPAN17, UBTD2, UIMC1, UNC5A, ZNF346

Column: NIHMS263168-supplement-3.pdf-133-SLC34A1
Caption: genes in WM262 cells, whereas there is minimal binding in WM451Lu cells (Fig. 3c, **Supplementary Tables 1**)
Genes (42): ADAMTS2, B4GALT7, CANX, CLK4, CNOT6, COL23A1, DBN1, DDX41, DOK3, F12, FAM153A, FLT4, GFPT2, GRK6, GRM6, HNRNPAB, HNRNPH1, LTC4S, MAML1, MAPK9, MGAT4B, N4BP3, NHP2, OR2Y1, PDLIM7, PFN3, PHYKPL, PROP1, PRR7, RASGEF1C, RMND5B, RNF130, RUFY1, SCGB3A1, SQSTM1, TBC1D9B, TMED9, ZFP2, ZNF354A, ZNF354B, ZNF354C, ZNF454

Column: NIHMS263168-supplement-3.pdf-134-MGAT1
Caption: genes in WM262 cells, whereas there is minimal binding in WM451Lu cells (Fig. 3c, **Supplementary Tables 1**)
Genes (42): ATP5ME, BTNL3, BTNL8, BTNL9, CPLX1, CTBP1, DGKQ, FAM53A, FGFR3, FGFRL1, GAK, IDUA, LETM1, MAEA, MGAT1, MYL5, NSD2, OR2V2, OR4F16, OR4F29, OR4F3, PCGF3, PDE6B, PIGG, RACK1, RNF212, SLBP, SLC26A1, SLC49A3, SPON2, TACC3, TMEM129, TMEM175, TRIM41, TRIM52, TRIM7, UVSSA, ZFP62, ZNF141, ZNF595, ZNF718, ZNF721

Column: NIHMS263168-supplement-3.pdf-135-WHSC1
Caption: genes in WM262 cells, whereas there is minimal binding in WM451Lu cells (Fig. 3c, **Supplementary Tables 1**)
Genes (43): ADD1, ADRA2C, ASPNAT, BLOC1S4, CRMP1, CYTL1, DOK7, EVC, EVC2, FAM193A, GRK4, HAUS3, HGFAC, HTT, JAKMIP1, KIAA0232, LRPAP1, LYAR, MAN2B2, MRFAP1, MRFAP1L1, MSX1, MXD4, NELFA, NOP14, NSD2, NSG1, OTOP1, POLN, PPP2R2C, RGS12, RNF4, S100P, SH3BP2, SLC75A1, STK32B, STX18, TBC1D14, TMEM128, TNIP2, WFS1, ZBTB49, ZFYVE28

Column: NIHMS263168-supplement-3.pdf-136-TBC1D14
Caption: genes in WM262 cells, whereas there is minimal binding in WM451Lu cells (Fig. 3c, **Supplementary Tables 1**)
Genes (45): ABLIM2, ACOX3, AFAP1, BOD1L1, BST1, C1QTNF7, CC2D2A, CD38, CFAP184, CLNK, CLRN2, CPEB2, CPZ, DCAF16, DEFB131A, DRD5, FBXL5, FGFBP1, FGFBP2, GPR78, GRPEL1, HS3ST1, HTRA3, KCNIP4, LAP3, LCORL, LDB2, MED28, NCAPG, NKX3-2, PACRGL, PROM1, PSAPL1, QDPR, RAB28, SH3TC1, SLC2A9, SLIT2, SORCS2, TAPT1, TBC1D14, TRMT44, USP17L2, WDR1, ZNF518B

Column: NIHMS263168-supplement-3.pdf-137-KCNIP4
Caption: genes in WM262 cells, whereas there is minimal binding in WM451Lu cells (Fig. 3c, **Supplementary Tables 1**)
Genes (41): ADGRA3, ANAPC4, ARAP2, CCDC149, CCKAR, DHX15, FAM114A1, GBA3, KCNIP4, KLB, KLF3, KLHL5, LGI2, LIAS, N4BP2, PCDH7, PDS5A, PGCKA1, PGM2, PI4K2B, PPARGC1A, PTTG2, RBPJ, RELL1, RFC1, RPL9, SEPSECS, SLC34A2, SMIM14, SOD3, STIM2, TBC1D1, TBC1D19, TLR1, TLR10, TLR6, TMEM156, UBE2K, UGDH, WDR19, ZCCHC4

Column: NIHMS263168-supplement-3.pdf-138-RHOH
Caption: genes in WM262 cells, whereas there is minimal binding in WM451Lu cells (Fig. 3c, **Supplementary Tables 1**)
Genes (46): APBB2, ATP10D, ATP8A1, BEND4, CHIC2, CHRNA9, CNGA1, COMMD8, CORIN, COX7B2, DCAF4L1, DCUN1D4, FIP1L1, FRYL, GABRA2, GABRA4, GABRB1, GABRG1, GNPDA2, GSX2, GUF1, KCTD8, LIMCH1, LNX1, NFXL1, NIPAL1, NSUN7, OCIAD1, OCIAD2, PHOX2B, RASL11B, RBM47, SCFD2, SGCB, SHISA3, SLAIN2, SLC10A4, SLC30A9, SPATA18, TEC, TMEM33, TXK, UCHL1, USP46, YIPF7, ZAR1

Column: NIHMS263168-supplement-3.pdf-139-PDGFRA
Caption: genes in WM262 cells, whereas there is minimal binding in WM451Lu cells (Fig. 3c, **Supplementary Tables 1**)
Genes (48): AASDH, ADGRL3, ARL9, CENPC, CEP135, CLOCK, CRACD, CSN1S1, EPHA5, EXOC1, GNRHR, HOPX, IGFBP7, KDR, KIT, NMU, NOA1, PAICS, PDCL2, POLR2B, PPAT, REST, SPINK2, SRD5A3, SRP72, STAP1, SULT1B1, SULT1E1, SYT16, TECRL, TMEM165, TMPRSS11A, TMPRSS11B, TMPRSS11D, TMPRSS11E, TMPRSS11F, UBA6, UGT2A1, UGT2A2, UGT2A3, UGT2B10, UGT2B11, UGT2B15, UGT2B17, UGT2B28, UGT2B4, UGT2B7, YTHDC1

Column: NIHMS263168-supplement-3.pdf-140-CSN2
Caption: genes in WM262 cells, whereas there is minimal binding in WM451Lu cells (Fig. 3c, **Supplementary Tables 1**)
Genes (52): ADAMTS3, AFM, AFP, ALB, AMBN, AMTN, ANKRD17, AREG, BTC, CABS1, CDKL2, COX18, CSN3, CXCL1, CXCL2, CXCL3, CXCL5, CXCL6, CXCL8, DCK, ENAM, EPGN, EREG, FDCSP, G3BP2, GC, GRSF1, HTN1, HTN3, JCHAIN, MOB1B, MTHFD2L, MUC7, NPFFR2, ODAM, ODAPH, OPRPN, PARM1, PF4, PF4V1, PPBP, PRR27, RASSF6, RCHY1, RUFY3, SLC4A4, SMR3A, SMR3B, STATH, THAP6, USO1, UTP3

Column: NIHMS263168-supplement-3.pdf-141-PPEF2
Caption: genes in WM262 cells, whereas there is minimal binding in WM451Lu cells (Fig. 3c, **Supplementary Tables 1**)
Genes (46): ABRAXAS1, ANTXR2, ANXA3, ART3, BMP2K, BMP3, CCNG2, CCNI, CDS1, CFAP299, CNOT6L, COPS4, COQ2, CXCL10, CXCL11, CXCL13, CXCL9, ENOPH1, FGF5, FRAS1, GK2, HELQ, HNRNPD, HNRNPDL, HPSE, LIN54, MRPL1, MRPS18C, NAA11, NAAA, NKX6-1, NUP54, PAQR3, PLAC8, PRDM8, PRKG2, RASGEF1B, SCARB2, SCD5, SDAD1, SEC31A, SEPTIN11, SHROOM3, SOWAHB, STBD1, THAP9

Column: NIHMS263168-supplement-3.pdf-142-WDFY3
Caption: genes in WM262 cells, whereas there is minimal binding in WM451Lu cells (Fig. 3c, **Supplementary Tables 1**)
Genes (39): ABCG2, AFF1, ARHGAP24, ATOH1, BMPR1B, C4orf36, DMP1, DSPP, FAM13A, GPRIN3, GRID2, HERC3, HERC5, HERC6, HSD17B11, HSD17B13, IBSP, KLHL8, MAPK10, MEPE, MMRN1, NAP1L5, NUDT9, PDHA2, PDLIM5, PIGY, PKD2, PPM1K, PTPN13, RAP1GDS1, SLC10A6, SMARCAD1, SNCA, SPARCL1, SPP1, STPG2, TIGD2, UNC5C, WDFY3

Column: NIHMS263168-supplement-3.pdf-143-RAP1GDS1
Caption: genes in WM262 cells, whereas there is minimal binding in WM451Lu cells (Fig. 3c, **Supplementary Tables 1**)
Genes (44): ADH1A, ADH1B, ADH1C, ADH4, ADH5, ADH6, ADH7, AIMP1, BANK1, BDH2, C4orf17, CENPE, CISD2, CXXC4, CYP2U1, DAPP1, DDIT4L, DKK2, DNAJB14, EIF4E, EMCN, GSTCD, H2AZ1, HADH, INTS12, LAMTOR3, MANBA, METAP1, MTTP, NFKB1, NPNT, PAPSS1, PPA2, PPP3CA, RAP1GDS1, SGMS2, SLC39A8, SLC9B1, SLC9B2, TACR3, TET2, TRMT10A, TSPAN5, UBE2D3

Column: NIHMS263168-supplement-3.pdf-144-LEF1
Caption: genes in WM262 cells, whereas there is minimal binding in WM451Lu cells (Fig. 3c, **Supplementary Tables 1**)
Genes (45): ALPK1, ANK2, ANXA5, AP1AR, ARSJ, CAMK2D, CASP6, CFI, COL25A1, EGF, ELOVL6, ENPEP, ETNPPL, EXOSC9, FABP2, FAM241A, GAR1, LARP7, LRIT3, MAD2L1, MCUB, MYOZ2, NDNF, NDST3, NDST4, NEUROG2, OSTC, PDE5A, PITX2, PLA2G12A, PRDM5, PRSS12, QRFPR, RPL34, RRH, SEC24B, SEC24D, SMIM43, SYNPO2, TIFA, TNIP3, TRAM1L1, UGT8, USP53, ZGRF1

Column: NIHMS263168-supplement-3.pdf-145-CCNA2
Caption: genes in WM262 cells, whereas there is minimal binding in WM451Lu cells (Fig. 3c, **Supplementary Tables 1**)
Genes (51): ABHD18, ADAD1, AFG2A, ANKRD50, BBS12, BBS7, BLTP1, C4orf33, CLGN, ELF2, ELMOD2, FAT4, FGF2, GAB1, GYPB, GYPE, HSPA4L, IL15, IL2, IL21, INPP4B, INTU, JADE1, LARP1B, MAML3, MFSD8, MGARP, MGST2, NAA15, NDUFC1, NOAZFP, NOCT, NUDT6, PABPC4L, PCDH10, PCDH18, PGRMC2, PLK4, RAB33B, RNF150, SCLT1, SCOC, SETD7, SLC25A31, SLC7A11, SMARCA5, SPRY1, TBC1D9, TRPC3, UCP1, USP38

Column: NIHMS263168-supplement-3.pdf-146-GYPA
Caption: genes in WM262 cells, whereas there is minimal binding in WM451Lu cells (Fig. 3c, **Supplementary Tables 1**)
Genes (49): ABCE1, ANAPC10, ARFIP1, ARHGAP10, ASIC5, CTSO, DCHS2, DCLK2, EDNRA, FBXW7, FGA, FGB, FGG, FHDC1, GATB, GLRB, GUCY1A1, GUCY1B1, HHIP, LRAT, LRBA, LSM6, MAB21L2, MAP9, MMAA, MND1, NPY2R, NR3C2, OTUD4, PDGFC, PLRG1, POU4F2, PRSS48, RBM46, RNF175, RPS3A, SFRP2, SH3D19, SLC10A7, SMAD1, TDO2, TIGD4, TLR2, TMEM131L, TMEM154, TMEM184C, TRIM2, TTC29, ZNF827

Column: NIHMS263168-supplement-3.pdf-147-GRIA2
Caption: genes in WM262 cells, whereas there is minimal binding in WM451Lu cells (Fig. 3c, **Supplementary Tables 1**)
Genes (47): AADAT, ADAM29, ANXA10, CBR4, CEP44, CLCN3, CPE, DDX60, DDX60L, ETFDH, FBXO8, FNIP2, FSTL5, GALNT17, GALNT7, GASK1B, GLRA3, GPM6A, GRIA2, HAND2, HMGB2, HPF1, HPGD, KLHL2, MARCHF1, MFAP3L, MSMO1, NAF1, NEK1, NPY1R, NPY5R, PALLD, PPID, RAPGEF2, RXFP1, SAP30, SCRG1, SH3RF1, SPOCK3, TKTL2, TLL1, TMEM144, TMEM192, TRIM60, TRIM61, TRIM75, WDR17

Column: NIHMS263168-supplement-3.pdf-148-SPATA4
Caption: genes in WM262 cells, whereas there is minimal binding in WM451Lu cells (Fig. 3c, **Supplementary Tables 1**)
Genes (48): ACSL1, AGA, ANKRD37, ASB5, CASP3, CCDC110, CDKN2AIP, CENPU, CFAP97, CLDN22, CYP4V2, DCTD, DUSP22, DUX4, ENPP6, EXOC2, F11, FAM149A, FOXF2, FOXQ1, FRG1, FRG2, HELT, HUS1B, ING2, IRF2, IRF4, KLKB1, LRP2BP, MTNR1A, NEIL3, PDLIM3, PRIMPOL, RWDD4, SLC25A4, SNX25, SORBS2, SPCS3, STOX2, TCF20, TLR3, TRAPPC11, TRIML1, TRIML2, UFSP2, VEGFC, WWC2, ZFP42

Column: NIHMS263168-supplement-3.pdf-149-FOXC1
Caption: genes in WM262 cells, whereas there is minimal binding in WM451Lu cells (Fig. 3c, **Supplementary Tables 1**)
Genes (45): BLOC1S5, BMP6, BPHL, CAGE1, CDYL, DSP, ECI2, EEF1E1, ELOVL2, ERVFRD-1, F13A1, FAM217A, FAM50B, FARS2, GCM2, GCNT2, GMDS, LY86, LYRM4, MAK, MYLK4, NQO2, NRN1, PAK1IP1, PRP4K, PXDC1, RIOK1, RIPK1, RPP40, RREB1, SERPINB1, SERPINB6, SERPINB9, SLC22A23, SLC35B3, SNRNP48, SSR1, SYCP2L, TFAP2A, TMEM14B, TMEM14C, TUBB2A, TUBB2B, TXNDC5, WRNIP1

Column: NIHMS263168-supplement-3.pdf-150-NEDD9
Caption: genes in WM262 cells, whereas there is minimal binding in WM451Lu cells (Fig. 3c, **Supplementary Tables 1**)
Genes (51): ACOT13, ADTRP, ALDH5A1, ATXN1, C6orf62, CAP2, CARMIL1, CD83, CDKAL1, DCDC2, DEK, DTNBP1, E2F3, EDN1, FAM8A1, GFOD1, GMNN, GMPR, GPLD1, H2AC1, H2BC1, HDGFL1, HIVEP1, ID4, JARID2, KDM1B, KIAA0319, KIF13A, MBOAT1, MCUR1, MRS2, MYLIP, NEDD9, NHLRC1, NOL7, NRSN1, NUP153, PHACTR1, PRL, RANBP9, RBM24, RIPOR2, RNF144B, RNF182, SCGN, SIRT5, SLC17A4, SOX4, TBC1D7, TDP2, TPMT

Column: NIHMS263168-supplement-3.pdf-151-SLC17A1
Caption: genes in WM262 cells, whereas there is minimal binding in WM451Lu cells (Fig. 3c, **Supplementary Tables 1**)
Genes (45): ABT1, BTN1A1, BTN2A1, BTN2A2, BTN3A1, BTN3A2, BTN3A3, H1-1, H1-2, H1-3, H1-4, H1-6, H2AC11, H2AC12, H2AC4, H2AC6, H2AC7, H2AC8, H2BC11, H2BC12, H2BC3, H2BC5, H2BC9, H3C1, H3C2, H3C3, H3C4, H3C6, H3C7, H3C8, H4C1, H4C2, H4C3, H4C4, H4C5, H4C6, H4C7, H4C8, H4C9, HFE, HMGN4, SLC17A2, SLC17A3, TRIM38, ZNF322

Column: NIHMS263168-supplement-3.pdf-152-PRSS16
Caption: genes in WM262 cells, whereas there is minimal binding in WM451Lu cells (Fig. 3c, **Supplementary Tables 1**)
Genes (51): GABBR1, GPX5, GPX6, H1-5, H2AC13, H2AC14, H2AC15, H2AC16, H2AC17, H2BC13, H2BC14, H2BC15, H2BC17, H3C10, H3C11, H3C12, H4C11, H4C12, H4C13, MAS1L, MOG, NKAPL, OR10C1, OR11A1, OR12D2, OR12D3, OR14J1, OR2B2, OR2B3, OR2B6, OR2H1, OR2H2, OR2J2, OR2J3, OR2W1, OR5V1, PGBD1, SCAND3, TRIM27, UBD, ZKSCAN3, ZKSCAN4, ZKSCAN8, ZNF165, ZNF184, ZNF311, ZNF391, ZSCAN16, ZSCAN26, ZSCAN31, ZSCAN9

Column: NIHMS263168-supplement-3.pdf-153-MOG
Caption: genes in WM262 cells, whereas there is minimal binding in WM451Lu cells (Fig. 3c, **Supplementary Tables 1**)
Genes (43): ABCF1, ATAT1, C6orf136, C6orf15, CCHCR1, CDSN, DDR1, DHX16, FLOT1, GNL1, GTF2H4, HLA-A, HLA-E, HLA-F, HLA-G, IER3, MDC1, MOG, MRPS18B, MUC21, MUCL3, NRM, POLR1H, POU5F1, PPP1R10, PPP1R11, PPP1R18, PRR3, PSORS1C1, PSORS1C2, RNF39, RPP21, SFTA2, TCF19, TRIM10, TRIM15, TRIM26, TRIM31, TRIM39, TRIM40, TUBB, VARS2, ZFP57

Column: NIHMS263168-supplement-3.pdf-154-HLA-C
Caption: genes in WM262 cells, whereas there is minimal binding in WM451Lu cells (Fig. 3c, **Supplementary Tables 1**)
Genes (40): ABHD16A, AIF1, APOM, ATP6V1G2, BAG6, C2, C6orf47, CLIC1, CSNK2B, DDAH2, EHMT2, GPANK1, HLA-B, HSPA1A, HSPA1B, HSPA1L, LSM2, LST1, LTA, LTB, LY6G5B, LY6G5C, LY6G6C, LY6G6D, LY6G6F, MCCD1, MICA, MICB, MPIG6B, MSH5, NCR3, NEU1, NFKBIL1, PRRC2A, SAPCD1, SLC44A4, TNF, VARS1, VWA7, ZBTB12

Column: NIHMS263168-supplement-3.pdf-155-CFB
Caption: genes in WM262 cells, whereas there is minimal binding in WM451Lu cells (Fig. 3c, **Supplementary Tables 1**)
Genes (48): AGER, AGPAT1, ATF6B, B3GALT4, BRD2, BTNL2, C4A, C4B, COL11A2, CYP21A2, DXO, EGFL8, FKBPL, GPSM3, HLA-DMA, HLA-DMB, HLA-DOA, HLA-DOB, HLA-DPA1, HLA-DPB1, HLA-DQA1, HLA-DQA2, HLA-DQB1, HLA-DRA, HLA-DRB1, HLA-DRB5, HSD17B8, NELFE, NOTCH4, PBX2, PFDN6, PPT2, PRRT1, PSMB8, PSMB9, RING1, RNF5, RPS18, RXRB, SKIC2, SLC39A7, TAP1, TAP2, TNXB, TSBP1, VPS52, WDR46, WHR1

Column: NIHMS263168-supplement-3.pdf-156-RGL2
Caption: genes in WM262 cells, whereas there is minimal binding in WM451Lu cells (Fig. 3c, **Supplementary Tables 1**)
Genes (42): ANKS1A, ARMC12, BAK1, BLTP3A, CLPS, CUTA, DAXX, DEF6, FANCE, FKBP5, GRM4, HMGA1, ILRUN, IP6K3, ITPR3, KIFC1, LEMD2, LHFPL5, MAPK14, MLN, NUDT3, PACSIN1, PHF1, PPARD, RPL10A, RPS10, SCUBE3, SLC26A8, SMIM29, SNRPC, SPDEF, SRPK1, SYNGAP1, TAF11, TAPBP, TCP11, TEAD3, TULP1, UQCC2, ZBTB22, ZBTB9, ZNF76

Column: NIHMS263168-supplement-3.pdf-157-MAPK14
Caption: genes in WM262 cells, whereas there is minimal binding in WM451Lu cells (Fig. 3c, **Supplementary Tables 1**)
Genes (53): APOBEC2, BNIP5, BRPF3, BTBD9, C6orf89, CCDC167, CDKN1A, CMTR1, CPNE5, DAAM2, DNAH8, ETV7, FGD2, FOXP4, FRS3, GLO1, GLP1R, KCNK16, KCNK17, KCNK5, KCTD20, KIF6, LRFN2, MAPK13, MAPK14, MDFI, MDGA1, MOCS1, MTCH1, NCR2, NFYA, OARD1, PGC, PI16, PIM1, PNPLA1, PPIL1, PXT1, RNF8, SAYSD1, SRSF3, STK38, TBC1D22B, TFEB, TMEM217, TREM1, TREM2, TREML1, TREML2, TREML4, TSPO2, UNC5CL, ZFAND3

Column: NIHMS263168-supplement-3.pdf-158-PRICKLE4
Caption: genes in WM262 cells, whereas there is minimal binding in WM451Lu cells (Fig. 3c, **Supplementary Tables 1**)
Genes (45): ABCC10, BICRAL, BYSL, CCND3, CNPY3, CRIP3, CUL7, DLK2, DNPH1, GNMT, GTPBP2, GUCA1A, GUCA1B, KLC4, KLHDC3, LRRC73, MAD2L1BP, MEA1, MED20, MRPL2, MRPS10, MRPS18A, PEX6, POLH, POLR1C, PPP2R5D, PRPH2, PTCRA, PTK7, RPL7L1, RRP36, RSPH9, SLC22A7, SRF, TAF8, TBCC, TJAP1, TRERF1, TTBK1, UBR2, USP49, VEGFA, XPO5, YIPF3, ZNF318

Column: NIHMS263168-supplement-3.pdf-159-VEGFA
Caption: genes in WM262 cells, whereas there is minimal binding in WM451Lu cells (Fig. 3c, **Supplementary Tables 1**)
Genes (48): AARS2, ADGRF1, ADGRF4, ADGRF5, CAPN11, CD2AP, CDC5L, CENPQ, CLIC5, CRISP1, CRISP2, CRISP3, CYP39A1, DEFB110, DEFB112, DEFB113, DEFB114, DRC5, ENPP4, ENPP5, HSP90AB1, IL17A, IL17F, MCM3, MEP1A, MMUT, MRPL14, NFKBIE, OPN5, PAQR8, PGK2, PKHD1, PLA2G7, PTCHD4, RCAN2, RHAG, RUNX2, SLC25A27, SLC29A1, SLC35B2, SPATS1, SUPT3H, TDRD6, TFAP2B, TFAP2D, TMEM63B, TNFRSF21, VEGFA

Column: NIHMS263168-supplement-3.pdf-160-EFHC1
Caption: genes in WM262 cells, whereas there is minimal binding in WM451Lu cells (Fig. 3c, **Supplementary Tables 1**)
Genes (51): ADGRB3, B3GAT2, BAG2, BEND6, BMP5, CGAS, CILK1, COL19A1, COL21A1, COL9A1, DDX43, DPPA5, DST, ELOVL5, EYS, FAM135A, FBXO9, GCLC, GCM1, GFRAL, GSTA1, GSTA2, GSTA3, GSTA4, GSTA5, HCRTR2, HMGCLL1, KCNQ5, KHDC1, KHDC3L, KHDRBS2, KIAA1586, KLHL31, LGSN, LMBRD1, LRRC1, MLIP, OGFRL1, OOEP, PHF3, PRIM2, PTP4A1, RAB23, RIMS1, SACK1B, SDHAF4, SMAP1, TINAG, TMEM14A, TRAM2, ZNF451

Column: NIHMS263168-supplement-3.pdf-161-MTO1
Caption: genes in WM262 cells, whereas there is minimal binding in WM451Lu cells (Fig. 3c, **Supplementary Tables 1**)
Genes (53): AKIRIN2, BCKDHB, CD109, CDC50A, CEP162, CFAP206, CGA, CNR1, COL12A1, COX7A2, CYB5R4, DOP1A, EEF1A1, ELOVL4, FILIP1, GJB7, HMGN3, HTR1B, HTR1E, IBTK, IMPG1, IRAK1BP1, LCA5, ME1, MRAP2, MTO1, MYO6, NT5E, ORC3, PGM3, PHIP, PNRC1, PRSS35, RARS2, RIPPLY2, RNGTT, RWDD2A, SENP6, SH3BGRL2, SLC17A5, SLC35A1, SMIM8, SNAP91, SNX14, SPACA1, SRSF12, SYNCRIP, TBX18, TENT5A, TPBG, TTK, UBE3D, ZNF292

Column: NIHMS263168-supplement-3.pdf-162-PM20D2
Caption: genes in WM262 cells, whereas there is minimal binding in WM451Lu cells (Fig. 3c, **Supplementary Tables 1**)
Genes (52): AFG1L, ANKRD6, ASCC3, ATG5, BACH2, BEND3, CASP8AP2, CCNC, COQ3, EPHA7, FAXC, FBXL4, FHL5, FOXO3, FUT9, GABRR1, GABRR2, GJA10, GPR63, GRIK2, HACE1, KLHL32, LIN28B, LYRM2, MANEA, MAP3K7, MCHR2, MDN1, MMS22L, MTRES1, NDUFAF4, NR2E1, OSTM1, PDSS2, PNISR, POPDC1, POPDC3, POU3F2, PRDM1, PRDM13, PREP, QRSL1, RRAGD, RTN4IP1, SCML4, SEC63, SIM1, SNX3, SOBP, UBE2J1, UFL1, USP45

Column: NIHMS263168-supplement-3.pdf-163-ARMC2
Caption: genes in WM262 cells, whereas there is minimal binding in WM451Lu cells (Fig. 3c, **Supplementary Tables 1**)
Genes (42): AK9, AMD1, CALHM4, CALHM5, CALHM6, CCN6, CD164, CDC40, CDK19, CEP57L1, COL10A1, DDO, DSE, FIG4, FRK, FYN, GPR6, GTF3C6, HDAC2, HS3ST5, LAMA4, MARCKS, METTL24, MICAL1, NT5DC1, PPIL6, REV3L, RFPL4B, RPF2, RSPH4A, RWDD1, SESN1, SLC16A10, SLC22A16, SLC60A2, SMPD2, TRAF3IP2, TSPYL1, TSPYL4, TUBE1, WASF1, ZBTB24

Column: NIHMS263168-supplement-3.pdf-164-ZUFSP
Caption: genes in WM262 cells, whereas there is minimal binding in WM451Lu cells (Fig. 3c, **Supplementary Tables 1**)
Genes (48): ARHGAP18, ASF1A, C6orf58, CENPW, CEP85L, CLVS2, DCBLD1, ECHDC1, FABP7, FAM162B, FAM184A, GJA1, GOPC, GPRC6A, HDDC2, HEY2, HINT3, HSF2, KIAA0408, KPNA5, L3MBTL3, LAMA2, MAN1A1, MCM9, MTCL3, NCOA7, NKAIN2, NUS1, PKIB, PLN, PTPRK, RFX6, RNF146, RNF217, ROS1, RSPO3, SAMD3, SERINC1, SLC35F1, SMPDL3A, TBC1D32, THEMIS, TMEM200A, TMEM244, TPD52L1, TRDN, TRMT11, VGLL2

Column: NIHMS263168-supplement-3.pdf-165-EPB41L2
Caption: genes in WM262 cells, whereas there is minimal binding in WM451Lu cells (Fig. 3c, **Supplementary Tables 1**)
Genes (47): AHI1, AKAP7, ALDH8A1, ARFGEF3, ARG1, BCLAF1, CCDC28A, CCN2, ECT2L, ENPP1, ENPP3, EYA4, HBS1L, HEBP2, IFNGR1, IL20RA, IL22RA2, MAP3K5, MAP7, MED23, MOXD1, MTFR2, MYB, OLIG3, OR2A4, PBOV1, PDE7B, PERP, PEX7, REPS1, RPS12, SGK1, SLC18B1, SLC2A12, SLC35D3, STX7, TAAR1, TAAR2, TAAR5, TAAR6, TAAR8, TAAR9, TBPL1, TCF21, TNFAIP3, VNN1, VNN2

Column: NIHMS263168-supplement-3.pdf-166-C6orf115
Caption: genes in WM262 cells, whereas there is minimal binding in WM451Lu cells (Fig. 3c, **Supplementary Tables 1**)
Genes (48): ADAT2, ADGB, ADGRG6, AIG1, AKAP12, CITED2, EPM2A, FBXO30, FUCA2, GINM1, GRM1, HECA, HIVEP2, IYD, KATNA1, LATS1, LRP11, LTV1, MTHFD1L, NMBR, NUP43, PCMT1, PEX3, PHACTR2, PLAGL1, PLEKHG1, PPIL4, PPP1R14C, RAB32, RAET1E, RAET1G, RAET1L, SAMD5, SASH1, SF3B5, SHPRH, STX11, STXBP5, SUMO4, TAB2, TXLNB, ULBP1, ULBP2, ULBP3, UST, UTRN, VTA1, ZC3H12D

Column: NIHMS263168-supplement-3.pdf-167-AKAP12
Caption: genes in WM262 cells, whereas there is minimal binding in WM451Lu cells (Fig. 3c, **Supplementary Tables 1**)
Genes (37): ACAT2, ARID1B, CCDC170, CLDN20, CNKSR3, DCPH1, DYNLT1, ESR1, EZR, FBXO5, FNDC1, GTF2H5, IPCEF1, MTRF1L, MYCT1, NOX3, OPRM1, RGS17, RMND1, RSPH3, SCAF8, SERAC1, SNX9, SOD2, SYNE1, SYNJ2, SYTL3, TAGAP, TCP1, TFB1M, TIAM2, TMEM181, TULP4, VIP, WTAP, ZBTB2, ZDHHC14

Column: NIHMS263168-supplement-3.pdf-168-MRPL18
Caption: genes in WM262 cells, whereas there is minimal binding in WM451Lu cells (Fig. 3c, **Supplementary Tables 1**)
Genes (42): AFDN, AGPAT4, C6orf118, C6orf120, CCR6, CEP43, DACT2, DLL1, DYNLT2, ERMARD, FAM120B, FRMD1, GPR31, IGF2R, KIF25, LPA, MAP3K4, MAS1, MPC1, PACRG, PDCD2, PDE10A, PHF10, PLG, PNLDC1, PRKN, PRR18, PSMB1, QKI, RNASET2, RPS6KA2, SFT2D1, SLC22A1, SLC22A2, SLC22A3, SMOC2, TBP, TBXT, THBS2, TTLL2, UNC93A, WDR27

Column: NIHMS263168-supplement-3.pdf-169-WASH1
Caption: genes in WM262 cells, whereas there is minimal binding in WM451Lu cells (Fig. 3c, **Supplementary Tables 1**)
Genes (49): AK3, BRD10, CD274, CDC37L1, CER1, DMAC1, DMRT1, DMRT2, DMRT3, DOCK8, ERMP1, FOXD4, FREM1, GLDC, GLIS3, IL33, INSL4, INSL6, JAK2, KANK1, KCNV2, KDM4C, LURAP1L, MLANA, MPDZ, NFIB, PDCD1LG2, PLGRKT, PLPP6, PSIP1, PTPRD, PUM3, RANBP6, RCL1, RFX3, RIC1, RLN1, RLN2, SLC1A1, SMARCA2, SNAPC3, SPATA6L, TPD52L3, TTC39B, TYRP1, UHRF2, VLDLR, ZDHHC21, ZNG1A
